Gene lists read by software from the paper's tables and supplementary files (Rummagene). Names were converted to human gene symbols, whatever the organism studied; row order is not kept.

Genes (15): ADAM9 AFP ATP8B3 C4A EXOC6B FCSK GIPC1 HPN NOTCH3 PFN1 PSMD4 S100A9 SEPTIN6 SKAP2 SWAP70
Column: ANDR-14-555.nxml-TABLE_1-Gene_name

Genes (39): ACE ANXA7 ANXA8 ARHGDIB ARL15 BPI CAPN5 CLDN23 DCPH1 DOP1B DPP7 EDDM13 EGLN1 ENTPD6 ERP44 GLIPR1L1 HSP90AA1 KRAS LCN9 MGAT5 MUC6 NEMF PDZK1 PGAM1 PGK1 PIGR PRADC1 RAB35 RAB7A RNASE9 SERPINA1 SLC3A2 SMPD1 SNED1 SPACA4 ST3GAL1 ST6GALNAC1 TRIP6 VAMP8
Column: ANDR-14-555.nxml-TABLE_2-Gene_name

Genes (436): ABHD14A ABHD14B ABI1 ACE ACRBP ACRV1 ACSL4 ACTBL2 ADA ADAM10 ADAM15 ADAM28 ADAM32 ADAM7 ADAM9 ADAMDEC1 ADGRF1 AFP AGA AHSG AKR1A1 AKR1B1 ALB ALDH1A1 ALDH9A1 ALDOA ALPL AMN1 ANG ANXA1 ANXA11 ANXA2 ANXA4 ANXA5 ANXA6 ANXA8 APOA1 APP ARHGAP21 ARHGAP31 ARHGDIA ARHGEF11 ARL15 ARRDC1 ASAH1 ASXL3 ATOX1 ATP13A5 ATP1B1 AZGP1 B3GAT3 B3GNT3 B4GALNT3 B4GALT1 B4GALT3 B4GALT4 BAIAP2 BASP1 BPI BRAF BRD8 BROX BSG BTD C3 C8A CALR CALU CAPSL CD151 CD44 CD59 CD5L CD63 CDC42 CDH1 CDSN CES5A CFD CFH CFI CFL1 CHMP2A CHMP4B CHMP5 CIB1 CKB CLIC1 CLIC3 CLIC4 CLN5 CLSTN1 CLU CMPK1 COL18A1 COL8A1 CP CPE CPQ CPT1A CREG1 CRISP1 CRISP3 CROCC CSE1L CST3 CST6 CTBS CTSA CTSB CTSC CTSD CTSF CTSH CTSL CTSV CUTA CYBRD1 DAG1 DBI DDT DEFB1 DEFB112 DEFB113 DEFB128 DEFB129 DNAJB9 DNAJC3 DNASE1L1 DNASE2 DPP4 DPP7 DSC2 DSG1 DSP ECM1 EDDM13 EDIL3 EFNA1 EGF EHD4 ELSPBP1 EMB ENO1 ENO2 ENOSF1 ENPEP ENPP3 EPDR1 EPPIN EPS8 EPS8L2 EZR FABP5 FAM177A1 FAM3C FBLN1 FCGBP FKBP1A FMOD FN1 FOLR2 FTH1 FUCA1 FUCA2 FYCO1 GALNS GALNT4 GALNT6 GANAB GAPDH GARIN5A GAS6 GC GCNT1 GDI2 GGH GGT1 GLA GLB1 GLCE GLG1 GLIPR2 GMDS GNAQ GNAS GNB1 GNG12 GOLGA3 GOLIM4 GOLM1 GP2 GPRC5B GPRC5C GPX4 GPX6 GRN GSN HBB HEXA HEXB HIC2 HINT1 HMGCL HPRT1 HPX HSP90AA1 HSP90B1 HSPA13 HSPA5 HSPA8 HTRA1 IDUA IL17D IL1RAP IST1 ITIH4 ITM2B JCHAIN KIAA1549 KRAS KRT1 KRT10 KRT18 KRT3 KRT5 KRT77 LAMA5 LAMC1 LASP1 LCN12 LCN2 LCP1 LDHA LGALS3 LGALS3BP LGMN LIN7C LIPA LMAN1 LRRC26 LTBP4 LTF MAN2B1 MAN2B2 MAP3K5 MARCKSL1 MDH1 MEGF8 MFGE8 MGAT1 MGAT2 MIA3 MIF MME MMP2 MMP7 MOGS MPZL1 MSMB MSN MUC1 MUC20 MUC4 MUC5AC MUC5B MUC6 MVB12A NAALAD2 NAGA NBEA NCSTN NEU1 NHERF1 NKTR NME2 NPC2 NPR1 NUCB1 NUCB2 OS9 P4HB PACSIN2 PACSIN3 PAK3 PARK7 PCBD1 PCBP1 PCMT1 PDCD10 PDCD6 PDCD6IP PDGFD PDIA4 PDZK1 PEBP1 PEBP4 PFN1 PHGDH PIGR PKHD1L1 PKM PLA1A PLBD2 PLCB3 PLD5 PLOD1 PLS1 PLS3 PODXL PPIB PPM1L PPT1 PRCP PRDX1 PRDX2 PRDX4 PRDX5 PRKCSH PROCR PROM2 PROS1 PRSS8 PSAP PTPRD QPCT QSOX1 RAB15 RAB32 RAB35 RAC1 RALA RAP1A RAP1B RCN1 RDX RHCG RHOA RHOC RHOG RIDA RNASE12 RNASE6 RNASE9 RNASET2 RPS14 RRBP1 RSAD1 RTN4R S100A12 S100A6 S100A9 SDCBP SDCBP2 SDF4 SEMA3C SEMA3F SENP1 SERPINA1 SERPINB10 SERPINC1 SERPINI1 SH3BGRL SH3BGRL3 SHISA4 SIMC1 SLC26A3 SLC2A3 SLC44A2 SLC46A2 SLC4A7 SLC5A1 SMIM22 SMOX SMPD1 SMYD3 SNAP23 SNED1 SOD1 SOD3 SORT1 SPACA4 SPAG11B SPINK13 SPINK9 SPP1 SRI ST13 ST14 ST3GAL1 STX12 STX3 STX7 STXBP2 SYPL1 TAGLN2 TCN2 TEP1 TEX101 TEX44 TF TFPI2 TGFB2 THBS1 TIMP1 TIMP2 TMC5 TMEM190 TMPRSS2 TMPRSS4 TNFRSF11A TOPBP1 TOR1AIP2 TPI1 TPM1 TPM3 TPP1 TRAP1 TRMT44 TSSK4 TSTD1 TTR UBE2NL UBE2V1 UNKL USP30 VAT1 VCP VPS37C VTN XPO6 YWHAZ ZAN ZG16B ZNF251 ZNF827
Column: ANDR-14-555-s003.xlsx-Table_S1-Unnamed_3

Genes (1727): A2M AACS AAK1 AAMDC AARSD1 AASDHPPT ABCA5 ABCB5 ABCB9 ABCE1 ABCF3 ABHD14A ABHD14B ABHD17A ABI1 ABLIM1 ABR ABRACL ACAT2 ACE ACO1 ACP1 ACP3 ACRBP ACSBG2 ACSL3 ACSL4 ACTA2 ACTB ACTBL2 ACTG1 ACTN1 ACTN4 ACTR2 ACTR3 ACTR3B ACY1 ACYP1 ADA ADAM10 ADAM15 ADAM28 ADAM29 ADAM32 ADAM7 ADAM9 ADCY3 ADCY7 ADCY8 ADCY9 ADD1 ADD3 ADGRE5 ADGRF1 ADGRG2 ADH5 ADK ADO ADPRS ADSL AFAP1L2 AFDN AFP AGAP3 AGRN AHCY AHCYL1 AHNAK AHSG AIDA AK1 AKR1A1 AKR1B1 AKR7A2 ALAD ALB ALDH1A1 ALDH1A3 ALDH7A1 ALDH9A1 ALDOA ALDOC ALPL AMDHD2 AMOT ANG ANKDD1A ANKDD1B ANKIB1 ANKRD13A ANO1 ANO6 ANXA1 ANXA11 ANXA13 ANXA2 ANXA4 ANXA5 ANXA6 ANXA7 ANXA8 AP1B1 AP1M2 AP1S1 AP2A1 AP2A2 AP2B1 AP2M1 AP2S1 APCDD1 APEH APH1A APIP APLP2 APOA1 APOB APP APRT AQP2 AQP7 ARAF ARF4 ARF6 ARFGEF1 ARFGEF2 ARFIP1 ARHGAP12 ARHGAP17 ARHGAP18 ARHGAP27 ARHGAP35 ARHGAP39 ARHGDIA ARHGDIB ARHGEF16 ARL13B ARL15 ARL3 ARL6 ARPC1A ARPC1B ARPC2 ARPC3 ARPC5 ARPC5L ARPIN ARR3 ARRB1 ARRDC1 ART3 ASAH1 ASL ASPA ASPSCR1 ASRGL1 ASS1 ATAT1 ATIC ATOX1 ATP11A ATP13A3 ATP13A4 ATP13A5 ATP1B1 ATP1B3 ATP2B4 ATP6AP2 ATP6V0A1 ATP6V0D1 ATP6V1A ATP6V1B2 ATP6V1C1 ATP6V1C2 ATP6V1D ATP6V1E1 ATP6V1F ATP6V1G1 ATP6V1H ATP7B ATP8B1 ATP8B3 ATP9A ATRN ATXN10 AZGP1 B3GNT3 B3GNT7 B3GNT8 B4GALNT3 B4GALT1 B4GALT4 BAIAP2 BAIAP2L1 BANF1 BASP1 BCAM BCAP29 BCAS1 BCAT2 BCL6 BCORL1 BCR BDH2 BIN1 BLMH BLNK BLVRA BLVRB BMP1 BOLA1 BOLA2 BPI BPNT1 BRD10 BRK1 BROX BSG BSPRY BST1 BST2 BTBD2 BTD BZW1 C1S C3 C4A C4BPA C9 CA8 CAB39 CAB39L CACNA1B CACYBP CAGE1 CALR CALR3 CALU CAMK1D CAND1 CAP1 CAPG CAPN1 CAPN5 CAPN7 CAPNS1 CAPS CAPZB CARHSP1 CARNMT1 CASP3 CASP6 CASP7 CBL CBLB CBX8 CC2D1A CC2D1B CCDC25 CCDC6 CCDC91 CCDC93 CCHCR1 CCM2 CCNY CCNYL1 CCP110 CCS CCT2 CCT3 CCT4 CCT5 CCT7 CCT8 CD151 CD2AP CD44 CD46 CD47 CD59 CD63 CD82 CD9 CDC37 CDC42 CDC50A CDC50B CDH1 CDK16 CDSN CDV3 CEACAM20 CES5A CFAP20 CFD CFH CFL1 CGN CHKB CHMP1A CHMP2A CHMP2B CHMP3 CHMP4A CHMP4B CHMP4C CHMP5 CHMP6 CHP1 CIAPIN1 CIB1 CKB CKM CLDN23 CLDN3 CLIC1 CLIC3 CLIC4 CLIC5 CLINT1 CLN5 CLPSL2 CLSTN1 CLTA CLTC CLU CMBL CMPK1 CMTM2 CNBP CNDP1 CNDP2 CNKSR3 CNNM3 CNP COBL COBLL1 COL18A1 COL1A2 COL8A1 COPA COPB1 COPS8 COPZ1 CORO1B CORO1C COTL1 CP CPE CPM CPNE1 CPPED1 CRACD CRB3 CREB3L3 CREBZF CREG1 CRIP2 CRISP1 CRISP2 CRISP3 CRKL CRYM CRYZ CSAD CSE1L CSK CSNK1A1 CSNK1G1 CSNK1G2 CSNK1G3 CSRP1 CSRP2 CST11 CST3 CST6 CTBS CTDSP1 CTH CTNNA1 CTNNB1 CTPS2 CTSA CTSB CTSC CTSD CTSF CTSH CTSL CTSV CTSZ CTTN CUL3 CUL5 CUTA CXADR CYB561 CYBRD1 CYFIP1 CYLC1 CYRIA CYSTM1 CZIB DAAM1 DAB2 DAG1 DARS1 DBI DBN1 DBNL DCPH1 DCTN1 DCUN1D4 DDAH2 DDB1 DDI2 DDT DDX1 DEF6 DEFB1 DEFB112 DEFB128 DEFB129 DENND2C DENND6B DENR DGKA DHFR DIAPH1 DIP2B DIP2C DIS3L2 DLGAP4 DNAH14 DNAJA1 DNAJA2 DNAJA4 DNAJB1 DNAJB2 DNAJB6 DNAJC11 DNAJC3 DNAJC5 DNAJC7 DNASE1L1 DNM2 DNPEP DOCK1 DOCK9 DOP1B DPP3 DPP4 DPP7 DRG1 DSC1 DSC2 DSG1 DSP DSTN DSTYK DTX3L DTYMK DYNC1H1 DYNC1I2 DYNLL2 ECHDC1 EDDM13 EDEM2 EDIL3 EEF1G EEF2 EFNA1 EFNA5 EFR3A EGF EGLN1 EHD1 EHD4 EIF1 EIF2A EIF2S1 EIF2S2 EIF4E EIF4G1 EIF4H EIF5 EIF5A EIF6 ELAPOR2 ELOB ELOC ELSPBP1 EMB EML2 ENO1 ENO3 ENOPH1 ENOSF1 ENPEP ENPP1 ENPP3 ENTPD1 ENTPD6 ENTPD8 EPB41L4A EPB41L4B EPCAM EPHX2 EPN1 EPN3 EPPIN EPRS1 EPS8 EPS8L2 ERBB3 ERP44 ESD ESPN ETF1 ETHE1 EVA1A EVPL EXOC2 EXOC3 EXOC5 EXOC6 EXOC6B EXOC7 EXOC8 EXT2 EZR F11R FABP5 FADD FAH FAM151B FAM171A2 FAM177A1 FAM234A FAM3C FANCI FASN FBLN1 FBN3 FBXL20 FBXO2 FBXO6 FCGBP FCSK FERMT1 FERMT2 FGA FGB FH FHIT FHL2 FIBCD1 FKBP1A FKBP3 FKBP4 FKBP5 FLNB FLOT1 FLOT2 FLVCR2 FN1 FN3KRP FNBP1 FNBP1L FOLR2 FREM2 FRK FTH1 FTL FUCA1 FUCA2 FURIN FUT8 G6PD GAB1 GABARAPL2 GAK GALC GALE GALK1 GALM GALNS GALNT4 GALNT6 GALT GAMT GANAB GAPDH GAPDHS GAREM1 GARS1 GART GAS6 GBE1 GCLC GCNT1 GDI1 GDI2 GDPD2 GFPT1 GGA1 GGACT GGCT GGH GGPS1 GGT1 GINM1 GIPC1 GIPC2 GK GK5 GLA GLB1 GLCE GLG1 GLIPR1L1 GLIPR2 GLO1 GLRX3 GLTP GLUL GMDS GMFB GML GMPPA GMPPB GNA11 GNA13 GNA14 GNAI1 GNAI3 GNAO1 GNAQ GNAS GNB1 GNB2 GNB4 GNE GNG10 GNG12 GNG14 GNG5 GNG7 GNL1 GNPDA1 GNPNAT1 GNPTG GOLGA2 GOLGA3 GOLGA7 GOLGB1 GOLIM4 GOLM1 GOLPH3L GOT1 GP2 GPC1 GPD1L GPHN GPM6B GPRC5A GPRC5B GPRC5C GPX1 GPX4 GPX6 GRB2 GRB7 GRHPR GRIN2A GRIPAP1 GRK6 GRN GRTP1 GSK3A GSN GSPT1 GSR GSS GSTM3 GSTO1 GSTZ1 GTF3C1 HAAO HADH HARS1 HBB HDAC10 HDDC2 HDHD2 HEBP1 HECTD1 HERC6 HEXA HEXB HFE HGS HINT1 HINT3 HIP1R HK1 HMCN1 HMGCS1 HNRNPA2B1 HNRNPK HOOK1 HPCAL1 HPN HPRT1 HRAS HS1BP3 HSP90AA1 HSP90AB1 HSP90B1 HSPA13 HSPA1L HSPA2 HSPA4L HSPA5 HSPA6 HSPA8 HSPB1 HSPB6 HSPE1 HSPG2 HTATIP2 HTRA1 HYI IAH1 IDH1 IDUA IER5 IGBP1 IL17D IL1RAP IL4I1 ILDR1 ILK IMPA1 INPP5A IPO5 IQCE IQGAP1 IQGAP2 IRF6 IRGQ ISCA2 ISG15 ISOC1 IST1 ISYNA1 ITCH ITGA11 ITGAV ITGB1 ITGB1BP1 ITGB6 ITIH1 ITIH2 ITIH4 ITM2B ITPA ITPR2 ITPRIP IZUMO4 JCHAIN JPT2 JUP KIAA0513 KIAA1549 KIF21B KIF5B KIF5C KLC4 KNG1 KNOP1 KPLCE KPNA4 KPNB1 KRAS KRIT1 KRT1 KRT10 KRT12 KRT18 KRT3 KRT5 KRT7 KRT8 KRT80 KRT84 KYAT1 KYAT3 L3HYPDH LAMA5 LAMC1 LAMC2 LANCL1 LANCL2 LAP3 LASP1 LCN9 LCP1 LDHA LDHB LGALS3 LGALS3BP LGMN LHFPL2 LIMA1 LIMS1 LIN7C LIPA LMAN1 LMAN2 LMO7 LMTK2 LPP LRATD2 LRBA LRRC26 LRRC40 LRRC47 LRRC57 LRSAM1 LSM3 LSR LTF LXN LY6K LYN LYPD4 LYPLA1 LYPLA2 LZTFL1 MACROD1 MAGED1 MAL2 MAN2B1 MAN2B2 MAN2C1 MAP2K1 MAP2K2 MAP2K3 MAPK10 MAPK15 MAPK3 MAPKAPK5 MAPRE1 MARCKS MARCKSL1 MAT1A MAT2A MBLAC1 MDH1 MDP1 MEAK7 MED18 MEP1A METTL26 MFGE8 MGAT1 MGAT2 MGRN1 MIA3 MICAL3 MICALL1 MIEN1 MIF MINK1 MINPP1 MISP3 MITD1 MLLT6 MME MMP15 MMP2 MOGS MON2 MPI MPO MRAS MRI1 MROH2B MS4A14 MSMB MSN MSRA MTAP MTHFD1 MTHFR MTPN MTR MTURN MUC1 MUC15 MUC20 MUC4 MUC5AC MUC5B MUC6 MVB12A MVB12B MVK MYCBP2 MYH10 MYH14 MYH9 MYO15B MYO1B MYO1C MYO1D MYO1E MYO3B MYO6 MYOF NAA25 NAALAD2 NAALADL1 NAGA NAGK NAP1L1 NAP1L4 NAPA NAPG NARS1 NCCRP1 NCK1 NCK2 NCKAP1 NCKAP1L NCSTN NDRG1 NDRG2 NDRG3 NDRG4 NEDD8 NEK10 NEK7 NEMF NEU1 NF2 NGLY1 NHERF1 NHERF2 NHLRC2 NHSL3 NIBAN1 NIF3L1 NIT1 NIT2 NKTR NME1 NME2 NMRK1 NMT1 NOAZFP NOTCH3 NPC2 NPEPPS NPTN NQO2 NRAP NRAS NSF NSFL1C NT5E NUBP2 NUCB1 NUCB2 NUDC NUDCD2 NUDT16 NUDT18 NUDT2 NUDT5 NUTF2 NXN NYAP1 OAS2 OCRL OLA1 OPTN OS9 OSBP OSCP1 OSTF1 OTUB1 OTULIN OXSR1 P2RX2 P4HB PA2G4 PABPC1 PACS1 PACSIN2 PACSIN3 PADI2 PAFAH1B1 PAFAH1B2 PAFAH1B3 PAG1 PAK1 PAK2 PAK3 PAK4 PAM PAOX PAPSS1 PARD6B PARK7 PARP1 PARPBP PATJ PBLD PCBD1 PCBD2 PCBP1 PCDHGB5 PCLO PCMT1 PCTP PCYOX1 PDAP1 PDCD10 PDCD4 PDCD5 PDCD6 PDCD6IP PDE12 PDGFA PDIA4 PDLIM1 PDLIM4 PDLIM5 PDPK1 PDXK PDXP PDZD9 PDZK1 PDZK1IP1 PEBP1 PEBP4 PEF1 PELI1 PEPD PFDN1 PFDN2 PFDN6 PFKL PFN1 PFN2 PGAM1 PGAM2 PGD PGK1 PGK2 PGLS PGM1 PGM2 PGM3 PGP PHACTR2 PHGDH PI4KA PIEZO2 PIK3AP1 PIK3R1 PIN4 PIP4K2A PIP4K2B PIP4K2C PIP5K1B PIR PITHD1 PITPNA PITPNB PKD2L2 PKDREJ PKHD1L1 PKM PKN1 PKN2 PKP1 PKP3 PLA1A PLA2R1 PLBD2 PLCB1 PLCB3 PLCB4 PLCD1 PLCD3 PLCD4 PLCL2 PLEKHA7 PLEKHB2 PLEKHD1 PLEKHF1 PLEKHF2 PLLP PLOD1 PLOD2 PLP2 PLPP1 PLS1 PLS3 PLSCR1 PLSCR4 PLXNB2 PMM2 PNP PNPLA6 PNPO PNRC1 PODXL PPA1 PPAT PPCS PPEF1 PPIA PPIB PPIC PPID PPIH PPIL1 PPIL3 PPL PPM1A PPM1B PPM1H PPM1L PPP1CA PPP1CB PPP1CC PPP1R12A PPP1R16A PPP1R7 PPP2CA PPP2CB PPP2R1A PPP2R2A PPP2R5E PPP3CA PPT1 PRCP PRDX1 PRDX2 PRDX4 PRDX5 PREP PRKAA1 PRKAB1 PRKACA PRKAG1 PRKAR1A PRKAR2A PRKCA PRKCD PRKCE PRKD1 PRKD2 PROCR PROKR1 PROM1 PROM2 PROS1 PROSER2 PRPS2 PRPSAP1 PRR14 PRRT1B PRSS8 PRXL2B PSAP PSAT1 PSEN1 PSMA1 PSMA2 PSMA3 PSMA4 PSMA5 PSMA7 PSMB1 PSMB2 PSMC1 PSMC2 PSMD1 PSMD4 PSMD5 PSMD9 PSME1 PSMF1 PSTK PTCHD3 PTER PTGES3 PTGR1 PTGR2 PTK7 PTP4A1 PTP4A2 PTPA PTPN11 PTPN13 PTPN6 PTPRC PTPRD PTPRF PTPRG PTPRJ PTPRS PTTG1IP PYCR3 PYGB PYGL PZP QDPR QPCT QSOX1 RAB10 RAB11A RAB11B RAB11FIP1 RAB11FIP2 RAB11FIP5 RAB13 RAB14 RAB18 RAB1A RAB22A RAB24 RAB25 RAB27A RAB27B RAB2A RAB2B RAB33B RAB35 RAB4A RAB4B RAB5A RAB5C RAB6A RAB6B RAB7A RAB8A RAB8B RAB9A RABEPK RABIF RAC1 RAC3 RAD23A RAD23B RAI14 RALA RALB RALBP1 RAN RANBP1 RAP1A RAP1B RAP1GDS1 RAP2A RAP2C RBBP7 RBBP9 RBKS RBM12B RBM3 RCN1 RDH14 RDX RELCH RENBP REPS1 REPS2 RFFL RGMA RGN RGS22 RHCG RHEB RHOA RHOB RHOC RHOF RHOG RHOT2 RHPN2 RIC3 RIDA RIN2 RIPOR1 RIT1 RNASE12 RNH1 RNPEP ROCK1 ROCK2 RP2 RPL12 RPL18 RPL23A RPL29 RPL4 RPL5 RPL8 RPS14 RPS18 RPS19 RPS2 RPS21 RPS25 RPS28 RPS3 RPS4X RPS6 RPS6KA3 RPS6KC1 RPS8 RPSA RRAS RRAS2 RSU1 RTCA RTCB RTN4R RUVBL1 RUVBL2 S100A10 S100A11 S100A13 S100A14 S100A16 S100A6 SARS1 SBDS SBF1 SCAMP1 SCAMP2 SCAMP3 SCAMP4 SCAMP5 SCARB1 SCART1 SCFD1 SCIN SCPEP1 SCRN1 SCRN2 SCRN3 SDC2 SDC4 SDCBP SDCBP2 SDF4 SEC14L2 SEC24C SEC31A SELENBP1 SEMA3A SEMA3C SEMA3F SEMA4C SENP5 SEPTIN2 SEPTIN6 SEPTIN7 SEPTIN8 SEPTIN9 SERINC3 SERINC5 SERPINA1 SERPINB1 SERPINB10 SERPINB5 SERPINB6 SERPINC1 SERPIND1 SERPINI1 SETX SGTA SH3BGRL SH3BGRL2 SH3BGRL3 SH3BP2 SH3BP4 SH3D19 SH3GL1 SH3GL2 SH3GLB2 SH3TC1 SH3YL1 SHANK2 SHC1 SHISA4 SHMT1 SHPK SHROOM1 SHTN1 SIGIRR SIRT2 SKAP2 SKP1 SLC11A2 SLC13A2 SLC16A1 SLC16A6 SLC22A23 SLC24A2 SLC26A2 SLC26A3 SLC26A4 SLC2A3 SLC2A5 SLC30A1 SLC3A1 SLC3A2 SLC43A3 SLC44A2 SLC44A4 SLC46A2 SLC4A7 SLC4A8 SLC52A3 SLC5A1 SLC5A6 SLC7A11 SLC7A3 SLC9A3 SLC9B1 SLCO1A2 SLCO4C1 SLFNL1 SLK SMAD1 SMIM22 SMIM5 SMPD1 SMPD3 SMPDL3B SMS SNAP23 SNAP29 SND1 SNED1 SNF8 SNX1 SNX11 SNX12 SNX18 SNX2 SNX27 SNX3 SNX5 SNX6 SNX9 SOD1 SORBS1 SORBS2 SORD SORL1 SORT1 SPACA4 SPAG11B SPAST SPEF2 SPEG SPHK1 SPHKAP SPINK13 SPP1 SPPL2A SPPL2B SPR SPTAN1 SPTBN1 SRC SRGAP2 SRI SRM SSH3 ST13 ST3GAL1 STAM STAM2 STAMBP STARD10 STAT1 STEAP4 STIP1 STK10 STK11 STK24 STK25 STK39 STMN1 STMN2 STOML3 STRADA STUB1 STX12 STX2 STX3 STX7 STXBP1 STXBP2 STXBP3 STXBP6 SUCLA2 SULT1A3 SVIP SWAP70 SYPL1 SYTL1 SYTL4 TACSTD2 TAGLN2 TALDO1 TANGO2 TAOK1 TAOK3 TARS1 TAX1BP3 TBC1D10A TBC1D10B TBC1D12 TBC1D24 TBCA TBCB TBCD TCEA3 TCN2 TCP1 TEDC1 TEP1 TES TEX101 TEX44 TEX54 TF TFG TGFBI TGFBR3 THBS1 THNSL2 THOP1 THUMPD3 TIMP1 TIMP2 TINAGL1 TJP2 TKFC TKT TKTL1 TLE2 TLN1 TLNRD1 TM4SF1 TMA7 TMBIM1 TMC4 TMC5 TMEM100 TMEM190 TMEM202 TMEM222 TMEM238 TMEM59 TMEM79 TMOD3 TMPRSS12 TMPRSS2 TMPRSS4 TNC TNFAIP2 TNFRSF11A TNFRSF1A TOM1 TOM1L1 TOM1L2 TOPBP1 TOR1AIP2 TPD52 TPI1 TPK1 TPM1 TPM3 TPM4 TPMT TPP1 TPPP2 TPT1 TRAF7 TRAP1 TRIM25 TRIO TRIP10 TRIP6 TRMT112 TRO TRPC3 TSC22D3 TSNAX TSPAN1 TSPAN7 TSPAN9 TSSK1B TSTD1 TTC21A TTC38 TTLL12 TTR TTYH3 TUBA4A TUBB TUBB4B TULP3 TWF1 TWF2 TXNDC17 TXNDC8 TXNL1 UAP1 UAP1L1 UBA1 UBA5 UBAP1 UBE2D2 UBE2D3 UBE2K UBE2L3 UBE2M UBE2NL UBE2O UBE2V1 UBE2V2 UBE2Z UBL3 UBL5 UBQLN2 UBTD1 UBXN6 UCHL3 UEVLD UFC1 UFM1 UGDH UGP2 ULK3 UMPS UNC93A UPF2 UPP1 UROD UROS USP14 USP5 USP8 UXS1 VAMP3 VAMP8 VASP VAT1 VAV2 VBP1 VCL VCP VIL1 VILL VPS25 VPS26A VPS28 VPS35 VPS36 VPS37B VPS37C VPS37D VPS4A VPS4B VPS53 VTA1 VTN WARS1 WASF2 WASL WBP2 WDR1 WDR13 WDR20 WDR26 WDR47 WDR48 WDR77 WDR86 WFDC11 WIPF2 WIPI2 WIZ WWC3 XDH XPNPEP1 YAP1 YARS1 YES1 YKT6 YWHAB YWHAE YWHAG YWHAH YWHAQ YWHAZ ZAN ZBTB48 ZDHHC20 ZG16B ZNF185 ZNF624 ZNRF2 ZPBP ZYX
Column: ANDR-14-555-s003.xlsx-Table_S2-Unnamed_3

Genes (119): ADAM10 ADAM7 ADAM9 ADGRF1 ALB ALDOA ALPL ANXA11 APOA1 ASAH1 B3GNT3 B4GALT1 B4GALT4 BAIAP2 BASP1 BSG BTD C3 CALU CD59 CD63 CDH1 CES5A CFD CFH CLSTN1 CLU CP CREG1 CTSB CTSC CTSH CTSL CTSV CYBRD1 DBI DDT DEFB1 DEFB112 DEFB129 DNAJB9 DSC2 EGF ELSPBP1 ENPP3 EPS8 EZR FAM3C FBLN1 FCGBP FN1 FOLR2 GALNT6 GGT1 GLA GLIPR2 GOLM1 GP2 GPRC5C GRN GSN HEXB HSPA13 HSPA5 ITIH4 JCHAIN KRT1 KRT10 KRT18 LGMN LMAN1 LTF MAN2B2 MFGE8 MGAT1 MME MSMB MUC4 MUC5AC MUC5B NCSTN NEU1 NHERF1 NPC2 NUCB1 NUCB2 PARK7 PCMT1 PDCD6 PDCD6IP PEBP1 PFN1 PIGR PPIB PROS1 PRSS8 PSAP RAC1 RDX RHOA RNASE12 RNASET2 S100A12 S100A9 SDCBP SEMA3C SERPINC1 SLC44A2 SOD1 SPAG11B SPINK13 TAGLN2 TCN2 THBS1 TIMP2 TMPRSS2 TOR1AIP2 TPP1 ZG16B
Column: ANDR-14-555-s003.xlsx-Table_S3-Unnamed_4

Genes (1034): AAMDC ABCB5 ABHD14B ABI1 ABLIM1 ACAT2 ACE ACO1 ACP1 ACSL4 ACTB ACTN1 ACTN4 ACTR2 ACTR3 ACY1 ACYP1 ADA ADAM10 ADAM28 ADAM29 ADAM32 ADAM7 ADAM9 ADCY3 ADGRF1 ADGRG2 ADH5 AFDN AFP AGRN AHCYL1 AHNAK AIDA AK1 AKR1A1 AKR1B1 AKR7A2 ALAD ALB ALDH1A1 ALDH7A1 ALDH9A1 ALDOA ALDOC ALPL AMOT ANO1 ANO6 ANXA1 ANXA11 ANXA2 ANXA4 ANXA5 ANXA6 ANXA7 ANXA8 AP1B1 AP1M2 AP2A1 AP2B1 AP2M1 AP2S1 APEH APLP2 APOA1 APOB APP APRT AQP2 ARAF ARF4 ARF6 ARFIP1 ARHGAP17 ARHGAP18 ARHGAP27 ARHGAP35 ARHGDIA ARHGDIB ARL13B ARL15 ARL3 ARPC1A ARPC1B ARPC2 ARPC3 ARPC5 ARPC5L ARPIN ARRDC1 ART3 ASRGL1 ASS1 ATOX1 ATP11A ATP13A4 ATP13A5 ATP1B1 ATP1B3 ATP6V0A1 ATP6V0D1 ATP6V1A ATP6V1B2 ATP6V1C2 ATP6V1D ATP6V1E1 ATP6V1G1 ATP6V1H ATP8B1 ATP8B3 ATP9A ATRN AZGP1 B3GNT3 B3GNT7 B4GALNT3 B4GALT1 B4GALT4 BAIAP2 BAIAP2L1 BANF1 BASP1 BCAM BCAS1 BCAT2 BCR BDH2 BIN1 BLMH BLNK BLVRB BPI BPNT1 BRK1 BROX BSG BSPRY BST2 BTD C3 C4A CAB39 CALR CALR3 CALU CAND1 CAP1 CAPG CAPN1 CAPN5 CAPNS1 CAPS CAPZB CARHSP1 CASP3 CASP6 CC2D1A CCDC6 CCM2 CCNY CCNYL1 CCS CCT3 CCT4 CCT5 CCT7 CCT8 CD151 CD2AP CD44 CD47 CD59 CD63 CDC37 CDC42 CDC50A CDC50B CDH1 CDSN CDV3 CES5A CFD CFH CFL1 CHMP1A CHMP2A CHMP2B CHMP3 CHMP4A CHMP4B CHMP4C CHMP5 CHMP6 CHP1 CIB1 CKB CLDN23 CLIC1 CLIC3 CLIC4 CLINT1 CLPSL2 CLSTN1 CLTC CLU CMBL CMPK1 CMTM2 CNBP CNDP1 CNDP2 CNP COL18A1 COL1A2 COPS8 CORO1B CORO1C COTL1 CP CPE CPNE1 CRACD CRB3 CREG1 CRIP2 CRISP1 CRISP2 CRKL CRYM CRYZ CSAD CSNK1G3 CSRP1 CSRP2 CST6 CTBS CTH CTNNA1 CTSA CTSB CTSC CTSD CTSF CTSH CTSL CTSV CTSZ CTTN CYBRD1 CYFIP1 CYSTM1 DAAM1 DAB2 DAG1 DBI DBN1 DBNL DDAH2 DDT DEFB1 DEFB112 DEFB128 DEFB129 DENND6B DIP2B DIS3L2 DNAJA1 DNAJA2 DNAJA4 DNAJB1 DNAJB2 DNAJB6 DNAJC3 DNAJC5 DNASE1L1 DNM2 DNPEP DPP3 DPP4 DSC1 DSC2 DSG1 DSP DSTN DYNC1I2 DYNLL2 ECHDC1 EDDM13 EDIL3 EEF2 EFNA1 EFR3A EGF EHD1 EHD4 EIF1 EIF2S1 EIF4H EIF5A ELOB ELOC ELSPBP1 EMB EML2 ENO1 ENO3 ENOSF1 ENPEP ENPP1 ENPP3 EPCAM EPN1 EPPIN EPS8 EPS8L2 ESD ESPN ETHE1 EVPL EXOC3 EXOC5 EXOC6B EXOC7 EXT2 EZR FABP5 FADD FAM177A1 FAM3C FASN FBLN1 FBN3 FCGBP FCSK FERMT1 FHIT FIBCD1 FKBP1A FKBP3 FKBP4 FLNB FN1 FNBP1L FOLR2 FRK FTH1 FUCA1 FUCA2 FUT8 G6PD GAB1 GABARAPL2 GALE GALK1 GALM GALNT4 GALNT6 GALT GANAB GAPDH GARS1 GAS6 GBE1 GCNT1 GDI1 GDI2 GGA1 GGCT GGT1 GIPC1 GIPC2 GK GK5 GLA GLB1 GLIPR2 GLO1 GLRX3 GLUL GMDS GMFB GMPPA GMPPB GNA11 GNA13 GNA14 GNAI3 GNAO1 GNAQ GNAS GNB1 GNB2 GNB4 GNE GNG10 GNG12 GNG5 GNG7 GNPDA1 GOLGA2 GOLGA3 GOLM1 GOT1 GP2 GPD1L GPRC5A GPRC5B GPRC5C GPX1 GPX4 GPX6 GRB2 GRHPR GRIN2A GRN GSN GSR GSS GSTM3 GSTO1 GSTZ1 HAAO HADH HARS1 HBB HDAC10 HEBP1 HEXA HEXB HGS HINT1 HINT3 HIP1R HMGCS1 HNRNPA2B1 HPCAL1 HPN HPRT1 HRAS HSP90AA1 HSP90AB1 HSP90B1 HSPA13 HSPA1L HSPA2 HSPA4L HSPA5 HSPA6 HSPA8 HSPB1 HSPB6 HTRA1 HYI IAH1 IDH1 IDUA IER5 IGBP1 IL17D IL1RAP ILDR1 IMPA1 IQGAP1 IQGAP2 IRGQ ISCA2 ISG15 ISOC1 IST1 ISYNA1 ITGAV ITGB1BP1 ITIH4 ITM2B ITPA JUP KIAA1549 KIF5B KNOP1 KRAS KRIT1 KRT1 KRT10 KRT18 KRT5 KRT8 LAMA5 LAMC2 LANCL1 LAP3 LASP1 LCP1 LDHA LDHB LGALS3 LGALS3BP LGMN LIMA1 LIN7C LMAN1 LMO7 LMTK2 LPP LRATD2 LRRC26 LRRC57 LSR LTF LY6K LYN LYPD4 LZTFL1 MACROD1 MAL2 MAN2B1 MAN2B2 MAN2C1 MAP2K1 MAP2K2 MAPK10 MARCKSL1 MAT1A MAT2A MDH1 MDP1 MED18 MFGE8 MGAT1 MGAT2 MGRN1 MIA3 MICALL1 MIF MISP3 MME MOGS MRI1 MS4A14 MSMB MSN MTAP MTHFD1 MTHFR MTPN MUC1 MUC15 MUC20 MUC4 MUC5AC MUC5B MVB12A MYH10 MYH9 MYO1B MYO1C MYO1D MYO1E MYO3B MYO6 MYOF NAALAD2 NAGK NAPA NAPG NARS1 NCK1 NCKAP1 NCSTN NDRG1 NDRG2 NDRG4 NEDD8 NEU1 NF2 NHERF1 NHERF2 NHLRC2 NHSL3 NIT1 NIT2 NME1 NME2 NOTCH3 NPC2 NPEPPS NPTN NQO2 NSF NSFL1C NT5E NUCB1 NUCB2 NUDC NUDCD2 NUDT16 NUDT5 NUTF2 NXN OLA1 OS9 OSBP OSTF1 OTUB1 OXSR1 P2RX2 P4HB PA2G4 PABPC1 PACSIN2 PACSIN3 PAFAH1B1 PAFAH1B2 PAFAH1B3 PAG1 PAK1 PAK2 PAK4 PARK7 PATJ PBLD PCBD1 PCBD2 PCBP1 PCLO PCMT1 PCTP PDAP1 PDCD10 PDCD6 PDCD6IP PDIA4 PDLIM1 PDLIM5 PDXK PDZD9 PDZK1 PDZK1IP1 PEBP1 PEBP4 PEF1 PEPD PFDN2 PFN1 PFN2 PGAM1 PGAM2 PGD PGK1 PGK2 PGLS PGM1 PGM2 PGM3 PGP PHACTR2 PHGDH PIN4 PIP4K2B PIP4K2C PITHD1 PITPNA PITPNB PKD2L2 PKDREJ PKHD1L1 PKM PLBD2 PLCB1 PLCB3 PLCB4 PLCD3 PLCL2 PLEKHD1 PLEKHF2 PLOD1 PLP2 PLPP1 PLS1 PLS3 PLSCR1 PLXNB2 PMM2 PNP PNPO PNRC1 PODXL PPA1 PPCS PPEF1 PPIB PPID PPIH PPIL1 PPL PPM1A PPM1B PPM1L PPP1CA PPP1CB PPP1R12A PPP1R16A PPP1R7 PPP2R1A PPT1 PRCP PRDX1 PRDX2 PRDX4 PRDX5 PRKAA1 PRKAR1A PRKAR2A PRKCD PRKCE PROCR PROM2 PROS1 PROSER2 PRPS2 PRSS8 PSAP PSAT1 PSEN1 PSMA4 PSMB1 PSMD4 PSMD9 PSME1 PSMF1 PTCHD3 PTER PTGES3 PTGR1 PTK7 PTP4A1 PTP4A2 PTPRC PTPRF PTPRJ PTTG1IP PYGB QDPR QPCT QSOX1 RAB10 RAB11B RAB11FIP1 RAB11FIP2 RAB11FIP5 RAB13 RAB14 RAB1A RAB22A RAB2A RAB2B RAB33B RAB35 RAB5A RAB5C RAB6B RAB7A RAB8A RAB8B RAB9A RAC1 RAD23A RAD23B RALA RALB RAN RAP1A RAP1B RAP1GDS1 RAP2A RAP2C RBBP9 RBKS RBM12B RDH14 RDX REPS2 RFFL RGN RHCG RHEB RHOA RHOB RHOC RHOF RHOG RHOT2 RHPN2 RIDA RNASE12 RNH1 RNPEP ROCK1 ROCK2 RP2 RPL18 RPL29 RPS14 RPS3 RPS6KA3 RPS8 RRAS RTCB RTN4R RUVBL1 S100A16 S100A6 SARS1 SBDS SCAMP2 SCAMP4 SCARB1 SCIN SCRN1 SCRN2 SDC2 SDC4 SDCBP SDCBP2 SDF4 SEC14L2 SELENBP1 SEMA3C SEMA3F SEPTIN6 SEPTIN7 SEPTIN8 SEPTIN9 SERINC3 SERINC5 SERPINA1 SERPINB1 SERPINB10 SERPINB6 SERPINI1 SGTA SH3BGRL SH3BGRL3 SH3BP2 SH3GLB2 SH3YL1 SHANK2 SHC1 SHISA4 SHMT1 SHTN1 SKAP2 SKP1 SLC11A2 SLC13A2 SLC16A1 SLC24A2 SLC26A3 SLC26A4 SLC2A3 SLC2A5 SLC3A1 SLC3A2 SLC43A3 SLC44A2 SLC46A2 SLC4A8 SLC52A3 SLC5A1 SLC9A3 SLK SMAD1 SMPD1 SMPDL3B SMS SNAP23 SND1 SNF8 SNX1 SNX12 SNX18 SNX2 SNX3 SNX5 SOD1 SORBS2 SORD SORT1 SPACA4 SPAG11B SPAST SPEG SPHK1 SPINK13 SPR SPTAN1 SPTBN1 SRC SRI SRM ST13 STAMBP STARD10 STEAP4 STIP1 STK24 STK25 STK39 STUB1 STX12 STX2 STX3 STX7 STXBP2 STXBP6 SWAP70 SYPL1 SYTL1 TACSTD2 TAGLN2 TALDO1 TAOK1 TAOK3 TARS1 TBC1D10A TBC1D10B TBCA TBCB TCEA3 TCN2 TCP1 TEP1 TES TEX101 TEX54 TFG THBS1 TIMP2 TJP2 TKFC TKT TLN1 TMA7 TMBIM1 TMC4 TMC5 TMEM190 TMEM202 TMEM238 TMEM59 TMOD3 TMPRSS2 TMPRSS4 TNFRSF11A TOM1 TOM1L1 TOM1L2 TOR1AIP2 TPI1 TPK1 TPM1 TPM3 TPM4 TPMT TPP1 TPPP2 TRIP10 TRPC3 TSTD1 TTC38 TUBB TWF1 TWF2 TXNDC17 TXNL1 UAP1L1 UBA1 UBA5 UBE2D3 UBE2K UBE2L3 UBE2M UBE2NL UBE2O UBE2V1 UBE2Z UBL3 UBL5 UBTD1 UCHL3 UFC1 UGDH UGP2 ULK3 UNC93A USP14 USP5 UXS1 VAMP8 VAT1 VBP1 VCL VCP VIL1 VILL VPS25 VPS26A VPS28 VPS36 VPS37B VPS37C VPS4A VPS4B VTA1 VTN WARS1 WASF2 WASL WBP2 WDR1 WDR47 WIPF2 XPNPEP1 YAP1 YARS1 YKT6 YWHAB YWHAE YWHAG YWHAH YWHAQ YWHAZ ZNF624 ZNRF2
Column: ANDR-14-555-s003.xlsx-Table_S4-Unnamed_3

Paper: PMC12842868 (part 1 of 3)
